Gene lists read by software from the paper's tables and supplementary files (Rummagene). Names were converted to human gene symbols, whatever the organism studied; row order is not kept.

Genes (5): COL8A2, LOXHD1, SLC4A11, TCF4, ZEB1
Column: ijmm-37-06-1487.nxml--Gene
Caption: Single Nucleotide Polymorphism Database (dbSNP) were detected in our analysis of the SLC4A11 gene (**Table II**)  Sequence variants identified across the SLC4A11, ZEB1, LOXHD1 and COL8A2 genes, and genotypes of 7 SNPs within the TCF4 gene in 8 cases of this FCD pedigree, 14 unrelated spouses married into the family, and ethnically matched healthy controls (n≥100)1000 GenomesSLC4A11ZEB1LOXHD1COL8A2TCF4

Paper: PMC4866966
